Paper: PMC11869968
Gene lists read by software from the paper's tables and supplementary files (Rummagene). Names were converted to human gene symbols, whatever the organism studied; row order is not kept.

Column: BLOODA_ADV-2024-014592-mmc1.xlsx-Supplementary_Table_5-Unnamed_8
Genes (22): TNF, XCL1, CSF2, TNFRSF25, SOCS1, IL3RA, IL7R, CISH, NFKB2, TNFSF8, IL2RA, TNFSF11, AHR, TNFSF14, KIT, ITGB3, LTB, IL1B, SOCS2, IL6ST, TNFRSF9, NFKBIZ

Column: BLOODA_ADV-2024-014592-mmc1.xlsx-Supplementary_Table_7-Supplementary_table_7
Genes (48): IL1RN, FLT1, IL5, TNFRSF11B, MET, IL2, TNF, THPO, CD40LG, SELP, ICAM1, MME, ACVRL1, HGF, TNFRSF13B, IL1A, IL12B, IL17A, CXCL1, OLR1, EDAR, IL10, IL20, FAS, SPINT1, IFNGR1, MADCAM1, TNFSF18, IL6, CXCL2, CSF2, TNFRSF9, CXCL11, IL4, SELE, LGALS3, IL15, IFNG, TNFRSF1B, CCL2, IL1B, TSLP, TREM1, MIP, FASLG, IL3, FCGR2B, LEPR

Column: BLOODA_ADV-2024-014592-mmc1.xlsx-Supplementary_Table_8-Supplementary_table_8
Genes (46): TNFSF9, IL3RA, ACKR1, TNFSF11, SPN, TNFRSF1A, IL12RB1, CD44, IL2RA, LEP, SLC22A17, MERTK, IL4R, PODXL2, TNFSF10, CXCR3, IL1RAP, IL6R, IL6ST, TNFRSF1B, IL12RB2, DPP4, CXCR2, TNFSF13B, IL10RB, FAS, CD24, CCR2, TNFSF13, CXCR1, TNFRSF18, TNFRSF6B, CEACAM1, IL10RA, IL1R1, SELPLG, IL5RA, ACKR2, ACKR3, IL2RB, CD40, CSF2RB, CD34, IL2RG, SLITRK4, SELE
